Paper: PMC8763317 (part 2 of 2)
Gene lists read by software from the paper's tables and supplementary files (Rummagene). Names were converted to human gene symbols, whatever the organism studied; row order is not kept.

Column: MO-018-D1MO00236H-s002.xlsx-CoREST1_S0_1-Gene_names
Genes (394): HM13, KMT2B, PRMT2IP, BCR, INPPL1, CUX1, TNRC6A, DVL3, FBRS, TIMM29, KATNB1, PC, TAF5, SIN3B, DVL2, EP300, GEMIN5, GPRASP2, EHBP1, PTPN13, HSPB1, GCC2, SMC5, RPL38, ARNT, S100PBP, MRE11, SETD1A, INTS12, MED17, KDM2B, RAPH1, MTA1, TACC3, ERBIN, CIP2A, SETDB1, ZBTB10, PSMD1, TTK, CCT8, TRRAP, RBM11, SALL2, VPS13C, KNL1, RPAP3, UNC45A, HUWE1, NOL4, CCDC88A, SALL1, ZBTB9, WDR26, HSPA6, ANKRD11, DCAF7, RBM20, SAP130, DCAF5, BOD1L1, DNAJC13, TASOR, BEND3, HAUS6, MECOM, ATG2B, BDP1, SQSTM1, PCCA, GSTCD, PLEC, WDCP, ZHX3, DEAF1, OBI1, ZBTB33, SFMBT1, KMT2D, FAM91A1, ARAF, POGK, TP53BP1, ACACB, AKAP8L, JMJD1C, ANKFY1, YEATS2, PHC3, CSTPP1, CKAP5, DGCR8, FLNA, CD2AP, AFDN, SRCAP, TET2, SUPT20H, TPR, MGA, GCN1, CHD4, SAMD1, MED23, TP53BP2, ZZZ3, SLX4, RCOR3, MAGED1, ZMYM3, DIAPH1, TRPS1, IRS4, LMAN1, AGAP3, BUB1, BRIP1, ZGRF1, USP24, ZEB2, ZNF592, HDAC5, TNRC6B, UBR4, BCOR, LENG8, PRDM2, ZCCHC8, KIF20B, ZMYND8, PPP6R1, ZMYM2, KDM1A, BRCA2, ZNF217, NDUFA10, NF1, RAI14, MCCC2, VPS4B, GTF3C3, NEK9, SFSWAP, PLEKHA5, TDRD7, IKBKG, KIF15, CSTF2T, WRNIP1, ZNF516, MED27, FASN, SLC16A1, TPGS1, ARHGAP21, MYBL2, DST, BACH1, PRRC2B, ASXL2, LRRC49, DSP, ALMS1, SOX8, L3MBTL2, FAR1, RAD51, TSHZ3, DDX20, GSE1, AMOT, RAD51C, TBC1D15, ADNP, GTF3C2, QSER1, ZKSCAN4, ZNF536, RUFY1, ZBTB21, HNRNPH2, MORC4, BARD1, EPS15, KIAA1958, ANKRD52, MRTFB, NFAT5, KEAP1, MTA2, BAP1, SMC1A, CHD8, E2F6, TBL2, RBM10, CNOT12, CAMSAP3, CHD3, SHTN1, HDAC2, HDAC1, CDC23, CAMSAP1, NEK1, CEP44, SIN3A, APPL1, NUP88, MBIP, BUB1B, ELP4, PCGF6, FAM193A, ANKHD1, GIT2, PALB2, BAG3, PHF21A, TET1, ZFHX4, RLF, RESF1, FARSA, ZNF609, ZBTB11, RAD54L2, ANAPC1, NPAT, ZMYM4, WWOX, ENTR1, CAD, SETX, CENPF, LUZP1, PRPF6, SEC16A, CSTF2, UTRN, VCPIP1, DCP1A, OGT, TMF1, TAF5L, SYNE1, URB1, TTC28, NCOA2, BRCA1, IRF2BP2, MAP7D1, SLU7, EP400, TANGO6, HIVEP1, GAPVD1, DENND4C, ZFYVE16, TBL1X, MCCC1, NXF1, CACTIN, PCCB, NCOR1, NCOR2, IFT74, WDR6, EPB41L3, MAGI1, SCML2, ACACA, PHF12, UVSSA, ASCC3, HIRA, BRMS1L, EIF4ENIF1, COPG2, BAZ2A, ZNF318, RAPGEF6, BIRC6, ERC1, RAB3GAP2, PNN, USO1, ZNF106, ANKRD17, USP34, KLC1, RNF40, BRD4, RAB11FIP1, CEP131, RUVBL1, CCDC85C, ESYT2, POLH, CIC, L3MBTL3, RCOR1, XRN1, TOX4, RBM42, MTCH2, ZNF687, TASOR2, ZFHX3, SUZ12, PRPF3, RAD50, BPTF, TNIP1, CHD6, GPATCH1, ZDBF2, CHD7, KMT2C, TRAFD1, APC, ZNF608, HMG20B, KDM6A, GEMIN4, RPS27L, ZBTB1, LRBA, GIGYF2, SUCLA2, RABGAP1, FLNB, NUP85, FHOD1, IRAK1, CRK, AHNAK, MLLT6, LARP4, ZFC3H1, RAB3GAP1, PSMD4, RREB1, RABEP1, RBBP8, TXNL1, PYCR3, POLRMT, MYCBP2, SPDL1, ZMYM1, MYH9, SYNJ1, CDK13, CRAMP1, AKAP8, DYNLL1, GATAD2B, KDM3B, NUP214, DIDO1, AKAP1, TAF6L, MAPRE2, DOCK7, ICE1, WDR62, UBR5, SYAP1, DROSHA, ZNF8, ARID5B, PHF21B, NUP107, GON4L, RB1CC1, SATB1, MICAL3, CRKL, BTAF1, RANBP2, CLP1, OTUD4, EXOC4, PCM1, PANK4, MAP7D2, CASP8AP2, BCORL1, PPFIA1, RPS11, NEFM, MYT1, SATB2

Column: MO-018-D1MO00236H-s002.xlsx-CoREST_S0_2-Gene_names
Genes (340): PTPN13, MYCBP2, ZFHX3, EP300, PCCA, CSTF2T, ZNF8, ZBTB11, RLF, MCCC2, LENG8, ZNF592, NF1, MYH9, ATG2B, ANKRD17, SOX8, INTS12, ZNF536, GPRASP2, MAP7D1, ZBTB33, TSHZ3, ZKSCAN4, TPM3, ZFHX4, CHD3, ZNF609, DROSHA, BTAF1, POLH, ZBTB1, IRS4, PHF21A, MORC4, VPS13C, GSTCD, HM13, ZCCHC8, HUWE1, GEMIN5, CIC, RREB1, KMT2C, RPS27L, CIP2A, SATB2, L3MBTL2, IKBKG, IRAK1, SYNE1, ZNF318, USP24, EIF4ENIF1, PANK4, RBM20, POGK, PHF21B, NXF1, TXNL1, TPGS1, PC, GTF3C2, RPL38, NPAT, HIRA, ZNF608, BEND3, E2F6, ASCC3, BUB1, TRPS1, SMC5, ZZZ3, SAMD1, CLP1, ICE1, CD2AP, ARHGAP21, MRTFB, BCORL1, CHD6, VCPIP1, APPL1, ZBTB10, CRK, KDM6A, TANGO6, DNAJC13, ZNF516, AHNAK, PSMD1, LMAN1, MLLT6, HDAC5, TP53BP1, BARD1, RBM42, ZMYND8, ANKRD11, NEK9, ZDBF2, KLC1, TRAFD1, RABGAP1, RABEP1, FAR1, ZFC3H1, TAF5, DVL3, RAB3GAP2, TASOR, GEMIN4, ARAF, CDK13, ZHX3, SPDL1, WWOX, PCCB, ACACB, CAMSAP1, SHTN1, ERC1, DYNLL1, ANKHD1, RB1CC1, BIRC6, MED27, RESF1, PPFIA1, ZBTB9, XRN1, KNL1, ANKFY1, NUP85, WDR26, GCC2, UBR5, SALL1, SETD1A, SRCAP, NCOR1, MAGED1, AKAP8L, FLNA, PYCR3, RANBP2, TBC1D15, EXOC4, COPG2, SUZ12, ZEB2, CCT8, SQSTM1, EPB41L3, MED17, RAB11FIP1, UNC45A, CKAP5, APC, RCOR3, BAZ2A, AKAP1, PRMT2IP, MBIP, PALB2, FHOD1, UTRN, TMF1, LUZP1, ARID5B, NCOR2, BRCA2, SIN3A, RUVBL1, RBBP8, GSE1, NOL4, TOX4, TRRAP, GON4L, SCML2, RAI14, CDC23, HAUS6, ARNT, WDCP, BUB1B, BAP1, BPTF, TP53BP2, ZMYM2, AMOT, GATAD2B, DCP1A, KMT2D, RPS11, PPP6R1, FAM193A, JMJD1C, KDM1A, TBL1X, DSP, PCGF6, CENPF, AKAP8, QSER1, OBI1, TET1, BCR, BRD4, TIMM29, PHF12, ACACA, CHD7, SYNJ1, GIT2, HSPB1, MICAL3, DDX20, CRKL, SETX, KDM3B, EP400, BDP1, TAF5L, CSTPP1, FBRS, WDR6, MCCC1, HDAC1, WRNIP1, MECOM, CCDC85C, RAD50, PRPF6, PLEKHA5, HDAC2, TNIP1, YEATS2, SETDB1, ASXL2, RAD51, BAG3, ZMYM4, RNF40, MTCH2, CUX1, S100PBP, PHC3, SFSWAP, PRPF3, DIDO1, PLEC, OGT, KIF20B, MGA, ZBTB21, ZNF687, ZMYM3, MYT1, KMT2B, RAPGEF6, CHD8, KEAP1, ERBIN, CEP44, CCDC88A, DENND4C, RAPH1, SALL2, WDR62, CRAMP1, SFMBT1, CNOT12, ALMS1, SEC16A, UBR4, MTA2, CHD4, NUP107, BCOR, LRBA, TTC28, HNRNPH2, RAB3GAP1, IFT74, EPS15, ZNF217, OTUD4, DOCK7, RBM11, DGCR8, EHBP1, SUPT20H, SLX4, HSPA6, SIN3B, HMG20B, TDRD7, SLC16A1, PRDM2, KIAA1958, VPS4B, CASP8AP2, KDM2B, TPR, INPPL1, CEP131, GCN1, RCOR1, POLRMT, USP34, FASN, ZMYM1, KATNB1, NDUFA10, NEK1, DVL2, CAMSAP3, LRRC49, TAF6L, UVSSA, HIVEP1, GIGYF2, ANAPC1, TASOR2, TNRC6B, ZGRF1, NEFM, ADNP, SATB1, ZFYVE16, PCM1, DST, BRMS1L, RUFY1, L3MBTL3, ANKRD52, ENTR1

Column: MO-018-D1MO00236H-s002.xlsx-PHF21A_S0_1-Gene_names
Genes (591): LRCH1, IRS4, NAMPT, ZNF281, FBRS, TBK1, CHEK1, EIF2B5, MCCC1, NUP62, YTHDF2, AGGF1, MAP7D1, DDOST, HSPA6, CUL1, SUCLG1, NRBF2, SHMT1, DIMT1, OBI1, HSPA8, ATP2A2, PIGT, USP34, SPC24, TASOR2, RCOR2, TOX4, MAP1B, RAF1, ZNF746, TTC28, HSDL2, LRIF1, PC, POLR2B, CNOT2, CASP8AP2, CHD9, ZEB1, KIF14, ATXN10, GOLGB1, CLTC, ZNF143, RPAP3, FAF2, SASS6, DVL3, ENTR1, ARID5B, GCC2, RRBP1, PSMC4, RAD54L2, TECR, ATP2B1, FAR1, AFG3L2, NEK9, TNIP1, NUP133, JMJD1C, CAD, POLH, TACC3, ZBTB40, AIMP2, AP3S1, MCCC2, TP53BP2, BEND3, UBR4, CENPF, USF1, NOL4, GAPVD1, ZNF516, ICE1, P4HA1, DSG2, PRDM16, MECOM, CARM1, RCOR3, DCTN2, ANKS1A, CAPRIN1, IRS2, RLF, COPB1, TFCP2, GABPB1, DHX30, BORCS6, USP38, E2F3, MPHOSPH9, PCM1, RARS1, RBBP8, HDHD5, IARS2, DOCK7, GOLGA5, UBR5, RAI14, MYCBP2, ARHGEF10, MCM7, LRCH3, NBR1, BCL7A, KIF20B, UTRN, FLII, KDM1A, PXN, CRKL, NUP93, RAPGEF6, SNX2, CEP131, PLEC, MTHFD1, INPP5F, ATP1A1, KEAP1, CIP2A, FOXK1, MAGED1, TIMM50, PHC3, SYNJ1, RFX7, PJA2, KNL1, GOLGA3, TAF4B, TJAP1, WDR6, HACD3, SKIC2, TTC1, MANF, ZBTB1, CNOT1, UQCRC2, ACACB, WDCP, KIF7, KPNB1, NXF1, ZNF687, NCOA2, TRIM27, RABGAP1, BCKDHA, CIC, CAMK2G, TUBB2B, ZFYVE16, CCDC85C, JUP, SLC25A5, L3MBTL3, TAF7, MYBL2, TUBB4A, NFKB1, ZMYM2, RBM20, SCAMP3, LARP4, ZFPM2, WDR62, AAMP, POM121, ATP5F1C, RTCB, TANGO6, HIVEP1, RPS27, WDR26, RREB1, GMEB1, ZYX, GALK1, TUBB4B, N4BP2, TRIP11, DIAPH3, SIN3B, TRPS1, CDK4, ZMYM3, DOT1L, PEX5, TMEM33, LIMD1, SLAIN1, DDX20, ZBTB3, DSP, GCN1, RPS15A, NUP160, ZBTB11, NCOR2, AP2S1, ZBED4, COPA, ZNF8, NUP107, USP24, TNRC6A, NEFM, AHNAK, LMAN1, L3MBTL2, IRAK1, SFMBT1, SQSTM1, DYNC2I1, RPL23, CTBP2, PYCR3, SLC25A1, ZNF407, YY1AP1, RPL38, CCDC88A, ZBTB35, MORC4, SMC1A, DVL2, PRKDC, SLC25A11, HDAC2, NUP205, VPS35, SEC23IP, ZNF536, ATP5F1A, LRRC40, GSE1, MTR, ZZZ3, ZBTB10, CD2AP, SP2, PYCR2, MAT2A, EDC4, HDAC5, TNPO1, KDM5A, BCR, DNA2, MYO1B, SLC25A13, PCCA, DENND4C, PPP5C, PIGK, CDKAL1, VEZF1, BRCA2, ATF3, ZNF521, ATG2B, ANKRD40, TPR, TUBB6, SLC16A1, GMEB2, RPL10, EHBP1, FOXM1, KDM2B, TFDP1, RPS27L, EYA4, SNRPD1, GMPPA, INO80D, DNAJC2, ANKRD17, BANP, CEP170, HUWE1, RRM2, ZNF277, NAV1, RBM11, BICD2, IPO8, SEC16A, PIKFYVE, PUM1, AKAP1, FARSA, ADD1, YEATS2, SEC31A, PRMT2IP, CCP110, RAPH1, CRK, CHD6, BUB1B, LRBA, OFD1, NUBP2, MGA, PCCB, TRIP6, CEP97, ZFHX3, NOL4L, STAU2, ZNF217, XPOT, CHD7, SHROOM1, ZDBF2, S100PBP, ERC1, SRM, ZGRF1, HK2, LUZP1, COG4, MACF1, KIF17, RANBP2, PPFIA1, AP1M1, NUP210, PHF12, IARS1, TRIP13, NFIA, FYCO1, ZMYND8, TUFM, STOML2, TIMM44, IPO4, SAP130, GFPT1, NEK1, CKAP5, NCOR1, KIAA1671, CLUH, ANXA7, CNOT12, ZNF318, CLPX, PPP6R1, TRAFD1, EPS15L1, GEMIN2, NCLN, MYT1, GON4L, UNC45A, PEX19, ANKRD28, HMMR, GIGYF2, RAD51, GFM1, KIF11, GABPA, NDUFS7, ANKHD1, CRTC1, DRG2, YTHDF1, CREB1, BACH1, MYH10, KNTC1, MTCH2, OSBPL11, FXR2, CAPN2, SUMO1, RPS11, ACOT9, DCP1A, TTC4, ATXN2, UPF1, HDAC1, ACTR2, GPRASP2, SPART, GEMIN4, KIF15, DYNC1H1, FKBP5, DACH2, LRRC49, PCNT, ACACA, DCAF7, FAM120A, RAD50, DCP1B, ABCD3, TBC1D15, NUP88, TCAF1, DNAJC13, MAP2K2, HAUS6, CDK5RAP2, PASK, MED20, GSTCD, RB1CC1, ZMYM6, GCAT, AKAP9, BIRC6, CLP1, NR2C2, QSER1, WDR41, RNF40, NKX2-5, TOM1L1, USO1, BUB1, TBC1D4, ALDH1B1, PTPN13, HMG20B, TBKBP1, AIMP1, TCF7L2, EYA3, IKBKG, RELA, ARHGAP21, AP3M1, FAM193A, SALL2, ERAL1, CSTPP1, TPGS1, HECTD1, PSMD1, STRN3, STT3A, AGK, NUP214, METTL13, PIAS1, PHF21A, SLX4, TTC27, KLC1, APPL1, RGPD8, SPAG5, KMT2D, PSMC1, TFIP11, SAMD1, E2F7, ANKRD52, RABEP1, KTN1, E2F6, ZBTB33, RESF1, ZNF362, ANAPC1, AMOT, SIX4, CEP55, CRTC3, CEP44, BCORL1, PMPCB, VPS4B, LIN54, XRN1, R3HCC1L, ATOX1, TXNL1, ZFHX4, SKA3, SRP19, BAP1, NUP85, CDKN2A, TMF1, GCLM, NISCH, OGT, PLEKHA5, BCOR, EIF4ENIF1, ANKFY1, CDK5, NDUFA10, ALMS1, NPAT, TAF5, SUCLA2, FLNB, TET1, PANK4, CAMSAP1, CUX1, PEX14, CRYBG3, ARHGEF2, HSF1, PSMD11, LIN9, TNRC6B, VDAC2, BRD4, FLNA, ASCC3, EIF2B3, POLRMT, RPS21, ARPC1B, DNAJA1, DDHD1, ZNF507, CEP85, PPM1F, DEAF1, HLCS, AKAP8L, EPS15, TBL2, ARAF, GOPC, CHD8, NUP188, TET2, ZCCHC8, SSR4, MRTFB, ZEB2, CEP192, LONP1, DST, CTSB, AP2B1, IFT74, NDUFS1, SOX8, PRR12, ZNF592, RUFY1, HMG20A, NCOA1, GNE, RPTOR, TMUB1, DCAF5, EPB41L5, TSHZ3, MBIP, WTAP, ELP1, WWOX, EXOC4, ZBTB9, APC, HOMEZ, SALL1, TANK, MITF, ZNF574, KMT2B, CTBP1, RCOR1, USP9X, ELP6

Column: MO-018-D1MO00236H-s002.xlsx-PHF21A_S0_2-Gene_names
Genes (510): SNX2, FLNA, ZEB1, IKBKG, TNRC6B, NUBP2, ANKRD28, CLUH, DNAJC13, TRIP11, IARS2, ZFHX3, S100PBP, WDR62, ABCD3, METTL13, QSER1, RAD54L2, DDHD1, TACC3, NKX2-5, CKAP5, ZNF592, PPM1F, EXOC4, CENPF, ACTR2, RPS21, DIAPH3, DST, FYCO1, MTCH2, ARHGAP21, MGA, GOLGA3, DCAF7, FAF2, TUBB4B, NUP188, ARPC1B, AHNAK, WTAP, FAM193A, ACACB, ZBTB9, ZBTB1, KIF14, ACOT9, ZDBF2, PTPN13, TRPS1, YEATS2, AP2S1, CNOT12, USP9X, DYNC1H1, ZNF8, CRYBG3, AAMP, DCP1B, E2F7, PEX5, ZFYVE16, HDAC1, ZBED4, IPO8, KNTC1, ATF3, TECR, TET2, PCNT, RNF40, DIMT1, TBC1D15, RRBP1, SPAG5, LRBA, LRCH1, CAMK2G, TRAFD1, RFX7, PLEKHA5, ARHGEF10, DCAF5, GMPPA, GON4L, SLC25A1, TMUB1, PCCB, PEX14, CARM1, KPNB1, ZMYM2, SEC23IP, TUBB4A, AMOT, FAM120A, ZBTB3, N4BP2, IPO4, CHD9, USF1, COG4, RUFY1, HDAC2, NUP214, LMAN1, AGGF1, RABEP1, GOLGB1, DOT1L, RREB1, AP1M1, VPS35, RCOR3, BCOR, GMEB2, RAPGEF6, XPOT, PHF21A, SCAMP3, CTSB, UBR4, PMPCB, GCAT, RPL23, ZNF516, DSP, LRRC49, CEP55, KDM1A, KIF20B, APPL1, SLAIN1, IRS2, ZNF746, ANKHD1, DENND4C, SUCLA2, BUB1, SAMD1, TPR, MANF, LARS2, OFD1, MORC4, TNIP1, ZEB2, BICD2, NAMPT, CCDC88A, PCM1, RPL38, CEP97, TTC27, MYH10, GABPA, ZNF536, POM121, NUP85, E2F6, PSMD1, CLPX, GAPVD1, PCCA, KMT2B, RPS15A, ENTR1, RBM20, HAUS6, SOX8, RPTOR, CSTPP1, HMG20B, BCORL1, TPGS1, BAP1, TNRC6A, UTRN, CNOT2, ZNF143, STRN3, ANKRD52, PRKDC, KTN1, BANP, KNL1, RABGAP1, RBM11, TBL2, WDR41, LIN9, SUMO1, LARP4, BEND3, ADD1, RCOR2, MACF1, COPB1, HSPA6, MBIP, CEP131, CEP192, GSE1, RANBP2, ZNF507, PPP5C, USP34, ANXA7, WDCP, EIF4ENIF1, PSMC4, PHF12, PIGK, GEMIN2, AIMP1, E2F3, TET1, MYBL2, R3HCC1L, SKA3, ANKFY1, PRDM16, SNRPD1, NUP88, ZFPM2, JMJD1C, TRIP6, TASOR2, PLEC, PC, CTBP1, OGT, CASP8AP2, YTHDF1, OBI1, ATP1A1, CASZ1, TNPO1, WWOX, BORCS6, ARID5B, DSG2, SLC25A11, ZNF407, ACACA, RPS27L, SMC1A, RAD50, YTHDF2, TAF7, HMMR, IFT74, FLNB, TANK, NDUFA10, KIF7, GPRASP2, TOX4, UQCRC2, EHBP1, BCKDHA, SRP19, RB1CC1, IARS1, ERC1, TIMM44, BRCA2, ZBTB11, TANGO6, PHC3, DNAJC2, GOPC, TOM1L1, FARSA, CEP44, PASK, RAF1, APC, BACH1, NEK9, ZGRF1, SQSTM1, EPS15, MCCC1, PIAS1, DRG2, MECOM, NBR1, PIGT, HSF1, CDKN2A, HSPA8, DHX30, ARAF, CDK5RAP2, LRCH3, RBBP8, NEFM, MPHOSPH9, ATP5F1C, TTC28, L3MBTL2, BIRC6, USO1, RRM2, ZBTB35, MTR, SFMBT1, KEAP1, SHMT1, MAT2A, MAP2K2, ANAPC1, ZMYM3, TCF7L2, NOL4, NFIA, GMEB1, PSMD11, AP2B1, CHD8, HECTD1, DCP1A, CHD6, GIGYF2, NFKB1, KMT2D, FBRS, PRMT2IP, NDUFS1, POLRMT, MRTFB, KLC1, TTC4, HACD3, MED20, VPS4B, NUP93, NCOA1, SKIC2, CAPN2, FAR1, ZNF687, NUP62, ZNF217, GNE, SYNJ1, CDK4, AKAP1, POLH, RPAP3, ZBTB33, TRIP13, DVL3, RPS11, KIAA1671, BUB1B, ASCC3, CHEK1, BRD4, ZCCHC8, FXR2, TRIM27, L3MBTL3, ZNF521, TMF1, ALMS1, TSHZ3, DCTN2, KDM2B, HIVEP1, SP2, ZNF281, BCR, ZNF277, RESF1, GOLGA5, GEMIN4, TXNL1, MAP7D1, PPP6R1, ZNF362, USP24, ATP2B1, KIF15, HSDL2, PRR12, TBK1, HDAC5, AP3M1, MCM7, CRKL, NUP205, CTBP2, HDHD5, CHD7, TFCP2, PJA2, SASS6, RELA, DDOST, STAU2, SIN3B, PANK4, NAV1, FOXM1, PPFIA1, CAD, CIC, INO80D, TBC1D4, EDC4, KIF11, HMG20A, SALL1, TJAP1, GALK1, ELP6, SLX4, DDX20, SLC16A1, NOL4L, ARHGEF2, PYCR3, ZMYND8, MYO1B, SALL2, WDR6, CCDC85C, ZBTB40, SPC24, ATOX1, YY1AP1, UBR5, PXN, SEC31A, CIP2A, SLC25A13, CRK, MAGED1, XRN1, CRTC1, SEC16A, CREB1, MITF, ATP5F1A, DEAF1, KDM5A, ATG2B, NISCH, IRS4, CRTC3, FLII, ZNF574, SHROOM1, DYNC2I1, NUP133, WDR26, ERAL1, JUP, NEK1, NUP160, HUWE1, LUZP1, AIMP2, RAI14, ANKRD40, GCC2, MYT1, LIN54, RCOR1, ZYX, COPA, RLF, DVL2, IRAK1, CEP85, DNA2, TBKBP1, MTHFD1, CUL1, RAD51, NPAT, SSR4, AFG3L2, DOCK7, ZFHX4, ZMYM6, ICE1, AKAP8L, USP38, NUP107, MYCBP2, AKAP9, TIMM50, RGPD8, ATP2A2, NUP210, GABPB1, CCP110, MCCC2, TP53BP2, LONP1, NDUFS7, EIF2B5, INPP5F, ZZZ3, ZNF318, CAPRIN1

Column: MO-018-D1MO00236H-s004.xlsx-ESCandHEKoverlapping_251018-LSD1_interacting_proteins_-_ES_cells_and_293T
Genes (43): TRPS1, KDM1A, HDAC2, RCOR2, PRDM2, APC, BUB1, ZBTB21, SFMBT1, ZNF516, ZBTB1, SAMD1, DSP, HOMEZ, CHEK1, RLF, RCOR3, PLEC, PHF21A, AIMP1, CHD4, LMAN1, ARID5B, RANBP2, TSHZ3, RCOR1, ZNF592, RBBP8, MECOM, ZMYM3, HMG20B, L3MBTL3, CTBP1, MYBL2, AKAP8L, ZBTB33, GSE1, RREB1, ZEB2, CEP131, LIN9, TET1, ZMYM2
